Gene lists read by software from the paper's tables and supplementary files (Rummagene). Names were converted to human gene symbols, whatever the organism studied; row order is not kept.

Genes (335): ABCB9, ACD, ACTR5, ADAMTSL3, AKT3, ALDOA, AMBRA1, ANKRD44, ANKRD63, ANP32E, APH1A, ARHGAP1, ARL3, ARL6IP4, AS3MT, ASPHD1, ATG13, ATP2A2, ATP5MK, ATPAF2, ATXN7, BAG5, BCL11B, BOLL, BORCS7, BRINP2, BTBD18, C11orf87, C12orf42, C16orf86, C1orf54, C2orf69, C3orf49, CA14, CA8, CACNA1C, CACNA1I, CACNB2, CCDC39, CD14, CD46, CDC25C, CDK2AP1, CENPM, CENPT, CHADL, CHRM4, CHRNA3, CHRNA5, CHRNB4, CIART, CILP2, CKAP5, CKB, CLCN3, CLP1, CLU, CNKSR2, CNNM2, CNOT1, CNTN4, COA8, COQ10B, COXFA4L2, CR1L, CREB3L1, CSMD1, CTNNA1, CTNND1, CTRL, CUL3, CYP17A1, CYP26B1, CYP2D6, DDX28, DGKI, DGKZ, DNAJC19, DND1, DOC2A, DPEP2, DPEP3, DPP4, DPYD, DRC3, DRD2, DRG2, DUS2, EDC4, EFHD1, EGR1, ENKD1, EP300, EPC2, EPHX2, ERCC4, ESAM, ESRP2, ETF1, F2, FAM53C, FANCL, FES, FIMP1, FURIN, FUT9, FXR1, GALNT10, GATAD2A, GDPD3, GFOD2, GFRA3, GID4, GIGYF2, GLT8D1, GNL3, GOLGA6L4, GPM6A, GRAMD1B, GRIA1, GRIN2A, GRM3, GSDME, HAPLN4, HARBI1, HARS1, HARS2, HCN1, HIRIP3, HPF1, HSPA9, HSPD1, HSPE1, HYKK, IGSF9B, IK, IMMP2L, INA, INO80E, IREB2, ITIH1, ITIH3, ITIH4, KCNB1, KCNJ13, KCNV1, KCTD13, KDM3B, KDM4A, KLC1, KMT2E, KMT5A, L3MBTL2, LCAT, LRP1, LRRIQ3, LUZP2, MAD1L1, MAN2A1, MAN2A2, MAPK3, MARS2, MAU2, MDK, MED19, MEF2C, MMP16, MPHOSPH9, MSANTD2, MSL2, MTRFR, MUSTN1, MYO15A, MYO1A, NAB2, NAGA, NCAN, NCK1, NDUFA13, NDUFA2, NDUFA6, NEK1, NEK4, NEMP1, NFATC3, NGEF, NISCH, NLGN4X, NOSIP, NRGN, NRN1L, NT5C2, NT5DC2, NUTF2, NXPH4, OGFOD2, OSBPL3, OTUD7B, PAK6, PARD6A, PBRM1, PBX4, PCCB, PCDHA1, PCDHA10, PCDHA2, PCDHA3, PCDHA4, PCDHA5, PCDHA6, PCDHA7, PCDHA8, PCDHA9, PCGF6, PDCD11, PHETA2, PITPNM2, PJA1, PLA2G15, PLCB2, PLCH2, PLCL1, PLEKHO1, PODXL, PPP1R13B, PPP1R16B, PPP2R3A, PPP4C, PRKD1, PRR12, PRRG2, PSKH1, PSMA4, PSMB10, PSMD6, PTGIS, PTN, PTPRF, PUS7, R3HDM2, RAI1, RANBP10, RANGAP1, RCN3, REEP2, RERE, RFTN2, RGS6, RILPL2, RIMS1, RRAS, SATB2, SBNO1, SCAF1, SDCCAG8, SELENOH, SEPTIN3, SERPING1, SEZ6L2, SF3B1, SFXN2, SGSM2, SHISA8, SHMT2, SLC12A4, SLC32A1, SLC35G2, SLC38A7, SLC39A8, SLC45A1, SLC4A10, SLC7A6, SLC7A6OS, SMDT1, SMG6, SNAP91, SNORC, SNX19, SPCS1, SREBF1, SREBF2, SRPK2, SRR, STAB1, STAC3, STAG1, STAT6, STIMATE, STIMATE-MUSTN1, SUGP1, TAC3, TAF5, TAOK2, TBC1D5, TBX6, TCF20, TCF4, THAP11, THOC7, TLCD3B, TLE1, TLE3, TM6SF2, TMCO6, TMEM219, TMTC1, TMX2, TNFRSF13C, TOM1L2, TRANK1, TRIM8, TRMT61A, TSNARE1, TSNAXIP1, TSR1, TSSK6, TYW5, UQCC5, VPS45, VRK2, VSIG2, WBP1L, WBP2NL, WDR55, XRCC3, YPEL3, YPEL4, ZDHHC5, ZFYVE21, ZMAT2, ZNF408, ZNF536, ZNF804A, ZSCAN2, ZSWIM6
Column: mmc2.xls-ST1-Supplementary_Table_1_Collected_genes_in_this_study
Caption: brain tissues, excluding the anterior cingulate cortex BA24 and the caudate basal ganglia (see **Table S1**)  Document S2. Tables S1–S5

Genes (1527): A2M, AARS1, ABHD10, ABHD17B, ABHD2, ABRACL, ACBD7, ACLY, ACO2, ACTB, ACTG1, ACTL6A, ACTN4, ACTR10, ACTR1A, ACTR2, ADAR, ADD1, ADD3, ADIPOR1, ADNP, ADRM1, AGPAT1, AGT, AHCY, AHCYL1, AHSA1, AIDA, AIF1L, AIP, AK3, AKAP12, AKIRIN1, AKIRIN2, AKR1A1, ALDH5A1, ALDH9A1, ALDOA, ALDOC, ALKBH5, AMOTL1, AMZ2, ANAPC13, ANKRD40, ANP32A, ANP32B, ANP32E, ANXA5, ANXA6, ANXA7, AP1S1, AP2B1, AP2M1, APEX1, APH1A, API5, APLP1, APLP2, APMAP, APOD, APOE, APOO, APP, AQP1, AQP4, ARCN1, ARF1, ARF3, ARF4, ARF5, ARF6, ARHGDIA, ARL2BP, ARL4C, ARL6IP1, ARL6IP5, ARL8A, ARL8B, ARLN, ARMC1, ARMCX1, ARPC1A, ARPC3, ARPP19, ASCL1, ASF1B, ASNS, ATCAY, ATF4, ATF5, ATN1, ATP1A1, ATP1A2, ATP1A3, ATP1B1, ATP1B2, ATP1B3, ATP2A2, ATP2A3, ATP2B4, ATP2C1, ATP5F1A, ATP5F1B, ATP5F1C, ATP5F1E, ATP5IF1, ATP5ME, ATP5MG, ATP5MK, ATP5PB, ATP5PD, ATP5PF, ATP6AP1, ATP6AP2, ATP6V0E1, ATP6V0E2, ATP6V1A, ATP6V1B2, ATP6V1D, ATP6V1E1, ATP6V1F, ATP6V1G1, ATP6V1G2, ATP9A, ATRAID, ATXN10, ATXN7L3B, AVP, AZIN1, B2M, B4GALT5, B4GAT1, BAALC, BACE1, BAG6, BANF1, BASP1, BAZ1B, BBLN, BCAP31, BCAS2, BCL2L1, BCLAF1, BEX1, BEX2, BEX3, BEX4, BGN, BICD2, BNIP3L, BRD2, BRD3, BRK1, BSG, BTBD1, BTBD3, BTF3, BTF3L4, BTG1, BTG2, BTG3, BUB3, C12orf57, C19orf53, C1QBP, C1QL3, C1orf198, C5orf15, C6orf62, C6orf89, CA11, CA2, CACNA1A, CACYBP, CADM4, CALB2, CALM1, CALM2, CALM3, CALR, CALU, CAMK1D, CAMK2A, CAMK2N1, CANX, CAP1, CAPNS1, CAPRIN1, CAPZB, CARHSP1, CASC3, CBR1, CBX1, CBX3, CBX5, CCDC167, CCDC3, CCNB1, CCNB1IP1, CCNG1, CCNI, CCT2, CCT3, CCT4, CCT5, CCT6A, CCT7, CCT8, CD164, CD200, CD24, CD59, CD63, CD74, CD81, CDC123, CDC42, CDC50A, CDH1, CDH2, CDK2AP1, CDK5R1, CDKN1B, CDKN1C, CDKN2C, CDV3, CEBPG, CENPB, CERK, CERS2, CETN2, CFDP1, CFL1, CGGBP1, CHCHD2, CHD4, CHGA, CHMP1B, CHMP2B, CHMP4B, CHMP5, CHN1, CIAO2B, CIRBP, CKAP5, CKB, CKS2, CLDN11, CLDND1, CLIC1, CLIC4, CLIP3, CLSTN1, CLTA, CLTC, CLU, CMBL, CMIP, CMPK1, CNBP, CNN3, CNOT1, CNP, CNTNAP2, COMMD6, COPA, COPG1, COPG2, COPS3, COPS6, COPZ1, COTL1, COX4I1, COX5A, COX5B, COX6A1, COX6B1, COX7A2, COX7C, COX8A, COXFA4, CPE, CPLX2, CPNE1, CPNE3, CREB3, CREBL2, CRMP1, CRYAB, CS, CSDE1, CSE1L, CSNK2A1, CSRP1, CST3, CTCF, CTDNEP1, CTNNA1, CTNNBIP1, CTNND1, CTSB, CTSD, CTXN1, CUEDC2, CUTA, CXCR4, CYCS, DAD1, DAP, DARS1, DAZAP2, DBI, DBN1, DCAF12, DCAF7, DCTN2, DCTN4, DDAH1, DDAH2, DDC, DDIT4, DDOST, DDX1, DDX17, DDX24, DDX3X, DDX5, DDX6, DEGS1, DEK, DENR, DHCR24, DHRS7, DHX40, DHX9, DKK3, DNAJA1, DNAJB1, DNAJC6, DNAJC8, DNER, DPM1, DPYSL2, DPYSL3, DPYSL5, DRG1, DSP, DSTN, DUSP26, DUT, DYNC1H1, DYNC1I2, DYNC1LI2, DYNC2I2, DYNLL1, DYNLL2, DYNLRB1, DYNLT1, EBF2, ECHS1, EDF1, EDIL3, EEF1A1, EEF1A2, EEF1B2, EEF2, EFCAB14, EFHD1, EFHD2, EI24, EID1, EIF1, EIF1AX, EIF1B, EIF2A, EIF2AK1, EIF2S2, EIF2S3, EIF3A, EIF3E, EIF3H, EIF3I, EIF3J, EIF3L, EIF4A2, EIF4B, EIF4EBP1, EIF4EBP2, EIF4G2, EIF4H, EIF5A, EIF6, ELAPOR1, ELAVL1, ELAVL3, ELAVL4, ELOB, ELOVL2, ELOVL5, EMC7, ENAH, ENC1, ENHO, ENO1, ENO2, ENOPH1, ENPP2, ENSA, EPAS1, EPCAM, EPHX1, EPRS1, ERH, ERMN, ESRP1, ETS2, EVI2A, EZR, F11R, FADS1, FAIM2, FAM107A, FAM107B, FAM120A, FAM168A, FAM168B, FAM171A1, FARSA, FARSB, FAU, FBL, FBXL16, FBXL5, FBXW11, FDFT1, FGF1, FH, FIG4, FIS1, FKBP1A, FKBP3, FKBP4, FKBP8, FLNA, FLOT1, FLOT2, FMNL2, FNBP1L, FOXA2, FOXG1, FOXJ3, FOXP4, FOXRED2, FSCN1, FTH1, FTL, FUS, FXYD6, FYN, G3BP2, GAB2, GABARAP, GABARAPL2, GANAB, GAP43, GAPDH, GCH1, GCSH, GDAP1, GDI1, GDI2, GFAP, GHITM, GINM1, GJA1, GLO1, GLRX5, GLTP, GLUD1, GLUL, GNA13, GNAI2, GNAO1, GNAQ, GNAS, GNB1, GNB2, GNG2, GNG3, GNG4, GNG5, GNPAT, GNS, GOLGA7, GOLM1, GOLPH3, GOT1, GOT2, GPM6A, GPM6B, GPR37, GPRC5B, GPX1, GPX4, GRB2, GRINA, GRP, GSE1, GSPT1, GSS, GSTA4, GSTO1, GSTP1, GTF2F1, GTF3C6, H1-0, H1-10, H2AC6, H2AX, H2AZ1, H2AZ2, H2BC12, H2BC5, H3-3A, H3-3B, HACD3, HADHA, HADHB, HAX1, HBB, HCFC1R1, HDAC2, HDGF, HES6, HIF1A, HIGD1A, HIGD2A, HINT1, HINT3, HIPK2, HLA-A, HLA-B, HLA-C, HLA-E, HMGB1, HMGB2, HMGB3, HMGCS1, HMGN1, HMGN2, HMGN3, HMGN4, HNRNPA0, HNRNPA1, HNRNPA2B1, HNRNPA3, HNRNPAB, HNRNPC, HNRNPD, HNRNPDL, HNRNPF, HNRNPH2, HNRNPH3, HNRNPK, HNRNPL, HNRNPM, HNRNPR, HNRNPU, HNRNPUL1, HNRNPUL2, HOXB2, HOXB5, HP1BP3, HPRT1, HSBP1, HSD17B10, HSD17B11, HSDL2, HSF2, HSP90AA1, HSP90AB1, HSP90B1, HSPA1A, HSPA1B, HSPA2, HSPA4, HSPA5, HSPA8, HSPA9, HSPB1, HSPD1, HSPE1, HTATSF1, HTRA1, ICMT, ID2, ID4, IDH2, IDS, IFI6, IFITM3, IGBP1, IGFBP5, IGFBP7, IGFBPL1, IK, ILF2, ILF3, ILRUN, INA, INPPL1, INSIG1, INSM1, IPO5, IPO7, IRF2BP2, IRF6, ISCA1, ISL1, ITGB1, ITM2A, ITM2B, ITM2C, ITPKB, IVNS1ABP, JAK1, JAM3, JPT1, JPT2, JTB, JUN, JUND, JUP, KARS1, KCNJ10, KDELR1, KDELR2, KDM1A, KDM1B, KHDRBS1, KHSRP, KIAA1143, KIAA1191, KIF1A, KIF1B, KIF5A, KIF5B, KIF5C, KIFAP3, KIFBP, KLHDC10, KLHDC3, KPNA2, KPNB1, KRT18, KRT8, KYAT3, LAMP1, LAMP2, LANCL1, LAPTM4A, LAPTM4B, LDHA, LDHB, LDOC1, LGALS1, LGALS3BP, LHX2, LIPA, LITAF, LMBRD1, LMNB1, LMO4, LPAR1, LRP11, LRP3, LRRC59, LSM14B, LSM2, LTAP1, LZIC, M6PR, MACROH2A2, MAF1, MAG, MAGED1, MAGED2, MAGEF1, MAL, MANBAL, MAP1A, MAP1B, MAP1LC3A, MAP1LC3B, MAP2, MAP4, MAP4K4, MAPK8IP1, MAPRE1, MAPRE2, MARCKS, MARCKSL1, MAZ, MBP, MCL1, MCM3, MCM7, MDH1, MDH2, MDK, MEA1, MEAF6, MEGF9, MEST, METTL9, MEX3A, MFSD6, MICU1, MIF, MIMS2, MINDY3, MKRN1, MLF2, MLLT11, MMADHC, MOAP1, MOBP, MORF4L1, MORF4L2, MPC1, MPC2, MRAP2, MRFAP1, MRFAP1L1, MRPL18, MRPL3, MRPL51, MRPL9, MRPS10, MRPS16, MRPS18B, MRPS21, MRPS34, MS4A8, MSL1, MSMO1, MSN, MT-ATP6, MT-ATP8, MT-CO1, MT-CO2, MT-CO3, MT-CYB, MT-ND1, MT-ND2, MT-ND3, MT-ND4, MT-ND4L, MT-ND5, MT-ND6, MT2A, MT3, MTCH1, MTCH2, MTCL2, MTHFD2, MTPN, MTSS1, MTSS2, MTURN, MYBL2, MYH9, MYL12B, MYL6, MYO1D, MZT1, NACA, NAP1L1, NAPB, NARS1, NBR1, NCAM1, NCBP1, NCOA4, NCS1, NDFIP1, NDRG1, NDRG2, NDRG3, NDRG4, NDUFA1, NDUFA12, NDUFA6, NDUFA8, NDUFAB1, NDUFB10, NDUFB11, NDUFB4, NDUFB6, NDUFB7, NDUFB9, NDUFC2, NDUFS4, NDUFS5, NEBL, NEFL, NEFM, NFE2L1, NFIB, NFIX, NIBAN2, NIPSNAP1, NKX2-1, NLRP1, NOL4, NOL7, NOLC1, NONO, NOP10, NPM1, NPTN, NPTX2, NPTXR, NR2F1, NR2F2, NRAS, NRCAM, NRDC, NREP, NRGN, NRSN1, NRSN2, NSF, NUCB1, NUCKS1, NUCLEOLIN, NUDC, NUDT21, NUDT4, NUMA1, NUP153, NUSAP1, OAT, OAZ1, OCIAD1, OCIAD2, ODC1, OGDH, OS9, OSER1, OST4, OXCT1, P4HB, PA2G4, PABPC1, PADI2, PAFAH1B1, PAFAH1B3, PAIP1, PAIP2, PAK2, PALM, PAM, PAPSS1, PAQR6, PAQR8, PARK7, PARP1, PCBP1, PCBP2, PCDHB5, PCMT1, PCNA, PCNP, PCSK1, PCSK1N, PCSK2, PDAP1, PDCD5, PDIA3, PDIA6, PDK4, PDZD11, PEA15, PEBP1, PEG10, PEPD, PERP, PFDN2, PFDN4, PFDN5, PFKFB2, PFN1, PFN2, PGAM1, PGAM2, PGD, PGK1, PGRMC1, PHB2, PHF10, PHPT1, PHYHIPL, PICALM, PID1, PIGT, PIM1, PIP4K2A, PIP4K2B, PITHD1, PJA1, PJA2, PKM, PKN1, PLD3, PLEKHB1, PLN, PLP1, PLP2, PMP2, PMP22, PNMA1, PNMA2, PNMA8A, PNN, PNRC1, PNRC2, PODXL2, POLDIP2, POLDIP3, POLE3, POLR2K, POMP, PON2, PPA1, PPDPF, PPIA, PPIB, PPIF, PPP1CA, PPP1CB, PPP1CC, PPP1R11, PPP1R14B, PPP2CA, PPP2CB, PPP2R1A, PPP2R5D, PPP3CA, PPP3CB, PPP3R1, PPP6C, PPT1, PRC1, PRDX1, PRDX2, PRDX3, PRDX5, PRDX6, PRELID3B, PREP, PREPL, PRKAR1A, PRKAR2B, PRKCSH, PRKDC, PRNP, PRPF19, PRPF6, PRPF8, PRR11, PRR36, PRRC2A, PRRC2B, PRXL2A, PSAP, PSAT1, PSIP1, PSMA7, PSMB1, PSMB2, PSMB3, PSMB4, PSMB5, PSMB6, PSMB7, PSMC3, PSMD1, PSMD10, PSMD2, PSMD4, PSMD7, PSME1, PSME3, PSME3IP1, PSMF1, PSMG2, PTBP1, PTGDS, PTGES3, PTMA, PTMS, PTN, PTP4A1, PTP4A2, PTPA, PTPN1, PTPN11, PTPRA, PTPRN2, PTTG1, PTTG1IP, PUM1, PUM2, PYGB, PYURF, QDPR, QPCT, RAB10, RAB11A, RAB11B, RAB14, RAB1A, RAB1B, RAB2A, RAB2B, RAB3A, RAB3B, RAB5A, RAB5B, RAB5C, RAB6A, RAB7A, RAC1, RACGAP1, RACK1, RAD21, RAD23A, RAD23B, RALA, RALBP1, RAN, RANBP9, RARS2, RBBP4, RBBP7, RBM3, RBM8A, RBMX, RBP1, RBPJ, RCAN2, RCC2, REEP5, RGCC, RGS4, RGS5, RHBDD2, RHEB, RHOA, RHOB, RHOBTB3, RHPN2, RIMS3, RIPPLY3, RNASE1, RNF11, RNF167, RNF187, RNF38, RNF5, RPA1, RPA2, RPL10, RPL10A, RPL11, RPL12, RPL13, RPL13A, RPL14, RPL15, RPL17, RPL18, RPL18A, RPL19, RPL21, RPL22, RPL23, RPL23A, RPL24, RPL26, RPL27, RPL27A, RPL28, RPL29, RPL3, RPL30, RPL31, RPL32, RPL34, RPL35, RPL35A, RPL36, RPL36A, RPL36AL, RPL37, RPL37A, RPL38, RPL39, RPL4, RPL41, RPL5, RPL6, RPL7, RPL7A, RPL7L1, RPL8, RPL9, RPLP0, RPLP1, RPLP2, RPN1, RPN2, RPS10, RPS11, RPS12, RPS13, RPS14, RPS15, RPS15A, RPS16, RPS17, RPS18, RPS19, RPS2, RPS20, RPS21, RPS23, RPS24, RPS25, RPS26, RPS27, RPS27A, RPS28, RPS3, RPS3A, RPS4X, RPS5, RPS6, RPS7, RPS8, RPS9, RPSA, RRAGA, RRM1, RTF2, RTL6, RTL8A, RTL8C, RTN1, RTN3, RTN4, S100A6, S100B, SAE1, SAMD1, SAP18, SARAF, SBDS, SCAMP1, SCARB2, SCCPDH, SCD, SCD5, SCG2, SCG3, SCG5, SCGN, SCNN1A, SCRN1, SDC4, SDCBP, SDHB, SDHD, SEC11C, SEC61A1, SEC61B, SEC63, SELENOF, SELENON, SELENOP, SELENOW, SEPHS1, SERBP1, SERINC1, SERINC3, SERP1, SET, SEZ6L, SEZ6L2, SF1, SF3A1, SF3A2, SF3A3, SF3B1, SF3B4, SF3B5, SF3B6, SFPQ, SGCB, SGTA, SH3BGRL, SH3BGRL2, SH3BGRL3, SH3GL2, SH3GLB1, SHMT2, SHTN1, SINHCAF, SIX1, SKA2, SKP1, SLAIN1, SLBP, SLC16A1, SLC17A7, SLC1A2, SLC1A3, SLC1A5, SLC22A17, SLC25A3, SLC25A5, SLC25A6, SLC38A1, SLC38A2, SLC39A6, SMAP1, SMARCA1, SMARCB1, SMARCC1, SMC1A, SMC3, SMDT1, SMIM14, SMOC2, SMS, SNAP25, SNAP91, SNCB, SNN, SNRNP200, SNRNP27, SNRPB, SNRPC, SNRPD2, SNRPE, SNRPN, SNU13, SNW1, SNX3, SOD1, SON, SORT1, SOX1, SOX2, SOX4, SPARC, SPARCL1, SPCS2, SPG21, SPIN1, SPOCK1, SPOCK2, SPOCK3, SPP1, SPRR1A, SPTAN1, SPTBN1, SPTSSA, SRI, SRP14, SRP54, SRP9, SRPK1, SRPRA, SRRM2, SRSF1, SRSF2, SRSF4, SSBP3, SSNA1, SSR3, SSRP1, SST, ST13, STARD7, STAU1, STIP1, STK38, STK39, STMN1, STMN2, STMN3, STMN4, STOM, STOML2, STRAP, STT3B, STX12, STXBP1, SUB1, SUMO1, SUMO2, SUMO3, SUN2, SUPT16H, SURF4, SV2A, SYN1, SYNCRIP, SYPL1, SYT1, SYT11, SYT13, SYT4, SZRD1, TAB2, TAF11, TAF13, TAF15, TAF7, TAF9B, TAGLN2, TAGLN3, TARDBP, TARS1, TBCA, TBCB, TCAF1, TCEA1, TCEAL2, TCEAL4, TCEAL7, TCEAL8, TCEAL9, TCF12, TCF19, TCP1, TDP2, TECR, TERF2IP, TF, TFDP1, TGOLN2, THRAP3, TIMM23, TIMP2, TLE5, TLN1, TM9SF2, TM9SF3, TMA7, TMBIM6, TMED10, TMED2, TMED4, TMEM123, TMEM14A, TMEM14C, TMEM183A, TMEM230, TMEM248, TMEM35A, TMEM50A, TMEM59, TMEM97, TMPO, TMSB10, TMSB15A, TMSB4X, TMT1A, TMX2, TMX4, TOMM20, TOMM7, TOMM70, TOP1, TOP2A, TOP2B, TOX, TP53INP2, TPD52, TPI1, TPM3, TPM4, TPP1, TPPP, TPPP3, TPRG1L, TPT1, TPX2, TRAM1, TRAPPC1, TRIM28, TRIM37, TRIR, TRMT112, TSC22D1, TSN, TSPAN13, TSPAN7, TSPYL1, TSPYL4, TSR2, TTC1, TTC3, TUBA1A, TUBA1B, TUBB, TUBB2A, TUBB2B, TUBB4A, TUBB4B, TUBG1, TUFM, TUG1, TXN, TXN2, TXNDC16, TXNIP, TXNRD1, TYMS, U2AF2, UBA1, UBA2, UBA52, UBB, UBC, UBE2C, UBE2D2, UBE2E3, UBE2G1, UBE2H, UBE2J1, UBE2K, UBE2L3, UBE2M, UBE2R2, UBE2T, UBL5, UBL7, UBQLN1, UBQLN2, UBQLN4, UBR7, UBXN1, UBXN4, UCHL1, UCP2, UFC1, UGT8, UNG, UQCR10, UQCRB, UQCRC2, UQCRFS1, UQCRH, UQCRQ, URI1, USP1, USP11, USP22, USP7, UXT, VAMP2, VAMP3, VAT1, VBP1, VCF1, VCP, VDAC1, VDAC2, VDAC3, VEGFB, VEZF1, VIM, VPS29, VPS35, VSNL1, WAC, WASF1, WASF2, WASL, WBP2, WDR82, WLS, WNK1, WSB2, XBP1, XRCC5, XRCC6, XRN2, YBX1, YIPF3, YME1L1, YTHDF2, YWHAB, YWHAE, YWHAG, YWHAH, YWHAQ, YWHAZ, YY1, ZCRB1, ZFAND3, ZFAND5, ZFP36L1, ZFP91, ZFR, ZIC2, ZIC5, ZMAT2, ZMYND11, ZNF32, ZNF358, ZNF428, ZNF664
Column: mmc2.xls-ST1-Unnamed_1
Caption: brain tissues, excluding the anterior cingulate cortex BA24 and the caudate basal ganglia (see **Table S1**)  Document S2. Tables S1–S5

Genes (190): ACTR2, ADAM17, AFG3L2, AGTRAP, AKT1S1, ANK2, ANTKMT, ARHGEF9, ARL3, ARL6IP4, AS3MT, ASPSCR1, ATL1, ATP2A2, ATP5F1B, ATP5F1D, ATP6AP2, ATP6V1C1, ATP6V1E1, ATXN10, AURKAIP1, B4GALT6, BAD, BCL7C, BORCS7, C14orf93, C19orf25, C4A, C4B, CAP2, CAPRIN1, CARS2, CCDC124, CCDC47, CDC34, CDKL2, CHI3L2, CIAO1, CLTC, CS, CSNK2A1, CTDNEP1, DCXR, DDX6, DGCR6L, DHX36, DNAJA2, DNAJC4, DPM3, DTYMK, ECI1, EEF1D, ELMOD1, ELOB, ELOF1, ENO2, ESD, FAM174C, FAM229A, FAM3A, FBXO11, FOXJ3, GADD45GIP1, GAMT, GHITM, GLS, GOT1, GRB2, GUCY1B1, HECTD1, HLA-DMA, HLA-F, HMG20B, IFITM3, ITFG1, ITIH4, JOSD2, KIFBP, KPNB1, LAMTOR1, LIMK2, MAF1, MAP2K1, MAP2K2, MAPK1, MBD3, MCRIP1, MDH1, MEF2A, MLXIP, MOSPD3, MPST, MTPN, MUTYH, MZT2B, NAA10, NARS1, NDFIP1, NDRG3, NME3, NOLC1, NOSIP, NPEPPS, NSF, NUBP2, PAFAH1B1, PAXX, PCMT1, PFN2, PGLS, PJA2, PLAAT4, PLEKHB2, POLR2B, POLR2I, POLR2J, PPP3CB, PRKDC, PRNP, PRPF31, PRSS16, RAB6A, RABAC1, RALGAPB, RNF111, RNPEPL1, RPL13, RPL18, RPL28, RPL29, RPL35, RPL36, RPL8, RPLP1, RPS15, RPS19, RPS19BP1, RPS5, RTN3, SCAND1, SEC23A, SERF2, SERPINA3, SHARPIN, SIVA1, SLC25A39, SLC25A4, SNAP25, SNX19, SPTLC1, SSNA1, STX10, STXBP1, SUB1, SZRD1, TAF10, THAP7, TIPRL, TMEM219, TMUB1, TNFSF12, TRIM37, TSPYL4, TUBGCP4, UBE2J2, UBE4A, UBQLN1, UBXN1, UQCRC2, USF2, VDAC1, VEGFB, VPS35, WBP11, WDR47, WDR82, XPO7, YWHAB, YWHAG, YWHAZ, ZC3H14, ZFPL1, ZNF205, ZNF358, ZNF524, ZNF688, ZNF737, ZNF768, ZNF770, ZNHIT1
Column: mmc2.xls-ST1-Unnamed_2
Caption: brain tissues, excluding the anterior cingulate cortex BA24 and the caudate basal ganglia (see **Table S1**)  Document S2. Tables S1–S5

Genes (8): ARL3, ARL6IP4, AS3MT, BORCS7, C4A, HLA-DMA, PRSS16, SNX19
Column: mmc2.xls-ST2-Unnamed_1
Caption: brain tissues, excluding the anterior cingulate cortex BA24 and the caudate basal ganglia (see **Table S1**)  Document S2. Tables S1–S5

Genes (180): ACTR2, ADAM17, AFG3L2, AGTRAP, AKT1S1, ANK2, ANTKMT, ARHGEF9, ASPSCR1, ATL1, ATP2A2, ATP5F1B, ATP5F1D, ATP6AP2, ATP6V1C1, ATP6V1E1, ATXN10, AURKAIP1, B4GALT6, BAD, BCL7C, C14orf93, C19orf25, C4B, CAP2, CAPRIN1, CARS2, CCDC124, CCDC47, CDC34, CDKL2, CHI3L2, CIAO1, CLTC, CS, CSNK2A1, CTDNEP1, DCXR, DDX6, DGCR6L, DHX36, DNAJA2, DNAJC4, DPM3, DTYMK, ECI1, EEF1D, ELMOD1, ELOB, ELOF1, ENO2, ESD, FAM174C, FAM229A, FAM3A, FBXO11, FOXJ3, GADD45GIP1, GAMT, GHITM, GLS, GOT1, GRB2, GUCY1B1, HECTD1, HMG20B, IFITM3, ITFG1, JOSD2, KIFBP, KPNB1, LAMTOR1, LIMK2, MAF1, MAP2K1, MAP2K2, MAPK1, MBD3, MCRIP1, MDH1, MEF2A, MLXIP, MOSPD3, MPST, MTPN, MUTYH, MZT2B, NAA10, NARS1, NDFIP1, NDRG3, NME3, NOLC1, NOSIP, NPEPPS, NSF, NUBP2, PAFAH1B1, PAXX, PCMT1, PFN2, PGLS, PJA2, PLAAT4, PLEKHB2, POLR2B, POLR2I, POLR2J, PPP3CB, PRKDC, PRNP, PRPF31, RAB6A, RABAC1, RALGAPB, RNF111, RNPEPL1, RPL13, RPL18, RPL28, RPL29, RPL35, RPL36, RPL8, RPLP1, RPS15, RPS19, RPS19BP1, RPS5, RTN3, SCAND1, SEC23A, SERF2, SERPINA3, SHARPIN, SIVA1, SLC25A39, SLC25A4, SNAP25, SPTLC1, SSNA1, STX10, STXBP1, SUB1, SZRD1, TAF10, THAP7, TIPRL, TMEM219, TMUB1, TNFSF12, TRIM37, TSPYL4, TUBGCP4, UBE2J2, UBE4A, UBQLN1, UBXN1, UQCRC2, USF2, VDAC1, VEGFB, VPS35, WBP11, WDR47, WDR82, XPO7, YWHAB, YWHAG, YWHAZ, ZC3H14, ZFPL1, ZNF205, ZNF358, ZNF524, ZNF688, ZNF737, ZNF768, ZNF770, ZNHIT1
Column: mmc2.xls-ST2-Unnamed_2
Caption: brain tissues, excluding the anterior cingulate cortex BA24 and the caudate basal ganglia (see **Table S1**)  Document S2. Tables S1–S5

Genes (1476): ABCA5, ABCB6, ABCC1, ABCC3, ABCC8, ABCG1, ABHD14B, ABHD16A, ABHD18, ABHD2, ABI1, ABLIM2, ABTB3, ACADSB, ACBD4, ACBD5, ACER1, ACKR1, ACP2, ACSL4, ACTA2, ACVRL1, ADAM30, ADGRB1, ADGRG1, ADIPOR2, ADNP, ADPRM, ADRA1A, AFDN, AGFG2, AGMO, AGRP, AHI1, AIF1, AIFM3, AIPL1, AKIP1, AKT1, ALAS1, ALDH3A1, ALDH4A1, ALG9, ALOX15, ALOX15B, ALPG, AMMECR1, AMOT, AMOTL1, AMPD3, ANK2, ANKIB1, ANKS3, ANO7, ANTXR1, AP3D1, APAF1, APBB3, APH1A, APOL2, APP, AR, ARHGAP25, ARHGAP28, ARHGAP33, ARHGAP9, ARHGEF25, ARL6IP6, ARMCX3, ARPC2, ARRB2, ARSK, ASAH1, ASB10, ASB13, ASIC1, ASIC4, ASNS, ASPH, ASPHD2, ATG4C, ATM, ATMIN, ATN1, ATP2A3, ATP2B3, ATP5F1A, ATP6V0A1, ATP6V1C2, ATP8B1, ATP8B3, ATXN2L, AURKA, AURKC, AVPR2, B4GALNT1, B4GALNT3, B4GALT2, BABAM1, BACE1, BAD, BAIAP2, BANK1, BATF3, BAX, BBOX1, BBS5, BCL11A, BCL2L14, BDNF, BEX3, BEX5, BICD1, BICRA, BLK, BMF, BMP3, BNIPL, BRI3, BRIP1, BSPRY, BTN3A3, BTNL8, C10orf120, C10orf67, C11orf24, C11orf71, C16orf46, C16orf89, C17orf78, C19orf33, C19orf38, C1QTNF3, C1QTNF5, C1R, C1orf146, C1orf174, C1orf185, C1orf198, C1orf87, C20orf144, C22orf31, C2CD4B, C2CD4C, C4orf36, C5, C6orf141, C9orf50, C9orf57, CA1, CA12, CA14, CABLES1, CABP2, CABP7, CACNA1D, CACNA2D1, CACNB2, CACNG6, CADM2, CADPS2, CALCOCO1, CAMK2D, CANT1, CAPN10, CAPRIN2, CARF, CARMIL1, CARS1, CASP2, CASP8, CASS4, CAV2, CBLC, CCAR1, CCDC106, CCDC120, CCDC134, CCDC184, CCK, CCL26, CCM2L, CCNE1, CD200, CD209, CD33, CD5L, CD79A, CD79B, CD84, CD8A, CDC23, CDC7, CDCA7L, CDH10, CDH6, CDHR1, CDIN1, CDIPT, CDK1, CDK16, CDK8, CDKL5, CDS1, CDT1, CEACAM18, CELF5, CELF6, CELSR1, CENPK, CEP295, CERT1, CFAP20DC, CFAP68, CFAP77, CFH, CGB1, CGB7, CHAD, CHAT, CHEK1, CHFR, CHI3L1, CHKA, CHRNA2, CHST4, CIMAP3, CKM, CLCA1, CLCN1, CLCN4, CLCNKA, CLDN4, CLDN7, CLDND1, CLEC1B, CLEC4M, CLSTN2, CLTRN, CLXN, CMIP, CMTM1, CMTM4, CMTM5, CNDP2, CNGB1, CNGB3, CNKSR2, CNNM2, CNNM4, CNTLN, CNTROB, COL18A1, COL4A4, COL4A6, COL8A1, COLEC11, COMT, CPA5, CPNE1, CPNE7, CPO, CPT1C, CPXM1, CREB5, CRY1, CRYGA, CSAG3, CSF3, CSF3R, CSPG4, CSTPP1, CT45A5, CTBP2, CTLA4, CTNND1, CTSA, CTSB, CTXN3, CUL4B, CUL7, CXCL1, CXCL10, CXCR2, CYB561D1, CYB5R3, CYLD, CYP11A1, CYP11B1, CYP4F12, DAXX, DBF4B, DBH, DBI, DBNDD1, DCAF11, DCAF4, DCLRE1B, DCTN1, DDB1, DDC, DDO, DDR2, DDX10, DDX60L, DEFA3, DEFB123, DEFB128, DEFB132, DEFB135, DET1, DHDDS, DHRS1, DHRS9, DIPK2A, DLGAP4, DLGAP5, DLL1, DLL3, DLX2, DMAC2, DMKN, DMRT1, DMTF1, DNAJC16, DNAL1, DNMT3B, DNPH1, DPEP1, DPP6, DPRX, DPY19L2, DSC3, DSG4, DSN1, DSTYK, DTX2, DUOX2, DUOXA1, DUS3L, DUSP4, DYNC2LI1, DYRK1A, DYRK3, E2F3, EARS2, EBF2, ECM1, ECT2, EDA, EDN1, EDN2, EDNRA, EEF1AKMT3, EEF2, EEIG1, EEIG2, EEPD1, EFCAB8, EFNA1, EFNA4, EGFLAM, EGR2, EHBP1, EHMT1, EHMT2, EIF4G1, EIF5A, EIF5AL1, ELMO3, EMC10, EME1, ENC1, ENOX2, ENPP3, ENSA, ENTPD3, ENTPD8, ENTREP3, EPHX3, EPPIN, ERAP2, ERAS, ERICH6B, ERVFRD-1, ESR1, ETNPPL, ETV2, EVA1A, EXOC2, EXOC3L2, EXTL1, EXTL2, EYA2, FAF2, FAHD1, FAIM, FAM110A, FAM110B, FAM135A, FAM204A, FAM216A, FAM216B, FAM25A, FAM3B, FANCG, FASTK, FAT2, FAXDC2, FBXO10, FBXO16, FCHO1, FGA, FGB, FGD3, FGF12, FGFR1, FGFR2, FHL1, FIBCD1, FKBP7, FLT1, FN1, FNIP2, FOXJ2, FOXL1, FOXN3, FOXP3, FUT3, FXYD6, G6PC1, GABRG3, GABRR3, GAGE10, GALNT10, GALNT8, GART, GAS2L1, GBA2, GCAT, GCM2, GCOM1, GDAP1L1, GDPD1, GDPD2, GFAP, GFRA1, GFRA2, GGT6, GH1, GHRH, GIGYF1, GIGYF2, GIPC1, GJA4, GJA8, GJB3, GJB5, GKN1, GLIS2, GM2A, GNB2, GNL1, GNRH2, GNRHR, GOLGA8A, GOLGA8B, GP2, GP6, GPAT2, GPD2, GPER1, GPHN, GPHRA, GPN3, GPR146, GPR15, GPR150, GPR162, GPR17, GPR37L1, GPRASP1, GPRASP3, GPT2, GPX2, GPX6, GRHL1, GRIA2, GRID1, GRIK2, GRK4, GSDME, GSPT1, GSTA2, GTF2H1, GTF2H4, GUCA1C, GUCY2F, GUF1, GXYLT1, GYPB, H4C6, HABP2, HAGHL, HAL, HAP1, HAPLN1, HAS1, HAS3, HCAR1, HCFC2, HCN3, HCN4, HDC, HDHD5, HERC6, HFE, HGF, HHATL, HHLA2, HID1, HIPK1, HIPK4, HJV, HMGCLL1, HMGCS1, HNF4A, HNRNPK, HNRNPUL2, HOMER3, HOXA1, HOXA11, HOXA3, HOXB13, HOXB3, HOXB6, HOXB7, HOXC5, HOXC6, HOXD1, HOXD11, HOXD13, HPDL, HPN, HR, HRH4, HSP90AB1, HSPA12A, HTR3A, HTR3D, HTR7, HUS1B, IARS1, ICOS, IFFO1, IFNL3, IFNLR1, IFT27, IGDCC3, IKBKG, IKZF4, IL1RAP, IL33R, IL36R, IL4I1, IL9R, IMPDH1, INCA1, ING1, INSC, INTS4, IQCF6, IQCK, IRAK1BP1, IRAK2, ISL2, ISLR2, ITGA8, ITGB5, ITIH4, ITM2C, ITPRIP, IZUMO1R, JPH2, JUP, KALRN, KANK1, KANSL1L, KAT2A, KBTBD4, KCNA5, KCNB2, KCND3, KCNH4, KCNIP3, KCNIP4, KCNJ1, KCNJ13, KCNJ14, KCNJ16, KCNK12, KCNK6, KCNK7, KCNMA1, KCNMB3, KCNQ1, KCNQ5, KCTD1, KCTD15, KDM5D, KDM8, KHK, KIAA1217, KIF13B, KIF23, KIF2A, KIF4B, KIRREL1, KLHL4, KLHL42, KLHL5, KLHL7, KLK12, KLK6, KLK8, KRIT1, KRT10, KRT26, KRT31, KRT71, KRTAP10-12, KRTAP10-4, KRTAP10-9, KRTAP12-1, KRTAP21-2, KRTAP22-1, KRTAP25-1, KRTAP5-2, KRTAP5-6, KRTAP5-7, KRTDAP, KSR1, LAMA4, LAMB3, LARGE2, LATS2, LCE2C, LCE2D, LCE6A, LDB1, LDHD, LDLRAD4, LEMD2, LENG9, LFNG, LGALS12, LGALS14, LGALS9B, LGTN, LHFPL3, LHFPL5, LHFPL7, LIPA, LIPH, LMO7, LMX1A, LNPK, LONP1, LPCAT4, LRBA, LRCH1, LRCH2, LRFN2, LRIG3, LRIT2, LRRC27, LRRC41, LRRC45, LRSAM1, LSR, LTB4R2, LTBP2, LTC4S, LY6D, LY6G6C, LY6K, LYPD5, MACROD1, MAGED4B, MAGIX, MAL2, MANEAL, MANF, MAP2, MAP3K11, MAPDA, MAPK8, MAPKAPK2, MAPRE3, MASP1, MASP2, MBD5, MBNL1, MBTPS2, MC4R, MCF2L, MCM3, MCM6, MCM7, MECOM, MECR, MED12, MED13, MED18, MED24, MED7, MELTF, MEOX1, METTL6, MFN2, MIB2, MID1, MID1IP1, MIER3, MINK1, MKI67, MKS1, MLF1, MLX, MME, MMP11, MNT, MOG, MON1A, MORF4L2, MOSPD3, MPPED1, MRGPRX1, MRPL10, MRPL39, MS4A15, MSH5, MSI2, MSL3, MT1X, MTARC2, MTCL3, MTMR2, MTPAP, MUC1, MUC21, MUC4, MVP, MYBPC1, MYH3, MYL1, MYL12B, MYL3, MYL4, MYL9, MYMK, MYO7A, MYOG, MYT1L, NACA, NANOG, NAP1L3, NAT1, NAT8, NBAS, NCF2, NCF4, NCKAP5, NCR1, NCR2, NCS1, NDC80, NDST3, NECAB3, NEK11, NET1, NEU4, NEUROG3, NF2, NFKB2, NFRKB, NGB, NGDN, NGFR, NHLH2, NIPA1, NIPA2, NKAIN4, NKD2, NLRP9, NOC3L, NOMO1, NOP14, NOX1, NOXO1, NPAP1, NPFFR1, NPFFR2, NPHP3, NPPA, NR1D1, NR3C1, NR4A3, NREP, NRG1, NRG4, NRP1, NRP2, NSD3, NUDCD1, NUDT10, NUDT2, NUP153, NUP155, NUP188, NUP210L, NUP58, ODF4, OGDH, OGG1, OIT3, OLFM2, OLR1, OOEP, OPALIN, OPHN1, OPN1MW2, OPRL1, OPTN, OR10A4, OR10A6, OR11H1, OR13H1, OR2A2, OR2F1, OR2L8, OR2T1, OR2T6, OR4D2, OR4D6, OR4N2, OR51B4, OR51B6, OR51G2, OR52J3, OR5AP2, OR7C2, OR8A1, OR8B12, OR8B3, OSGIN1, OTUD7A, OVOL1, OXSM, P2RX6, P2RY2, P2RY4, P2RY6, P4HA3, PABIR3, PABPC1L2A, PABPC1L2B, PACS1, PAICS, PAIP1, PAIP2, PAK5, PAK6, PALMD, PAN2, PANK4, PANX2, PARP3, PARVA, PATE3, PATZ1, PAX2, PAX4, PC, PCDHA13, PCDHA3, PCDHA5, PCDHA6, PCDHA8, PCDHGB5, PCDHGB6, PCGF2, PCK1, PDE10A, PDE4DIP, PDIA4, PDK3, PDP1, PDYN, PEAK3, PEDS1, PELI3, PGM1, PGM5, PGPEP1L, PHLDB1, PHLPP2, PIDD1, PIERCE1, PIGA, PIGG, PILRB, PIN4, PIP5K1A, PKD1L1, PLA1A, PLA2G2A, PLA2G4C, PLA2G4D, PLA2G4E, PLA2G6, PLAC1, PLAU, PLCXD3, PLD5, PLEKHA6, PLPP2, PLPPR2, PLTP, PLXNA1, PLXNB3, PMEL, PML, PNCK, PNLIPRP1, PNMA2, PNPLA1, PODNL1, POLE2, POLL, POLM, POM121L12, POU6F2, PPARD, PPARG, PPARGC1B, PPIL3, PPM1K, PPM1L, PPOX, PPP1CA, PPP1R10, PPP1R15A, PPP1R1C, PPP1R3F, PPP2R1B, PPP2R3C, PPP6R1, PPRC1, PQBP1, PRB1, PRC1, PRCD, PRDM11, PRDM5, PREPL, PREX2, PRF1, PRICKLE2, PRKAB2, PRKAG2, PRKCG, PRKD2, PRM3, PRMT8, PROM2, PRR11, PRR20B, PRR5L, PRRC1, PRSS8, PRTN3, PRX, PSG4, PSMB5, PSTPIP1, PTBP1, PTCHD1, PTDSS2, PTPN21, PTPN3, PTPN7, PUF60, PXMP4, PYY, PZP, QPRT, QSOX2, RAB2B, RAB40A, RABL2B, RACGAP1, RAMP3, RAPGEF1, RAPGEF5, RASA1, RASD2, RASGEF1B, RASGRF1, RASGRP2, RASGRP4, RASL11A, RASSF3, RASSF5, RASSF6, RBM10, RBM28, RBM33, RBPMS, RCAN2, RCC1, RCOR3, RDH10, REC8, RECK, REEP1, REEP6, REV3L, RFC4, RFPL4B, RFX1, RGPD8, RGS3, RGSL1, RHBDL3, RHCG, RIF1, RIMBP2, RIMS2, RIN1, RIPPLY3, RLF, RMDN2, RNASE1, RNASE4, RNF125, RNF14, RNF166, RNF182, RNF186, RNF20, RNH1, RNPEPL1, ROBO1, RORA, RP1, RPL10L, RPL23, RRBP1, RRH, RRM2, RSPRY1, RTL9, RTN4RL2, RTP5, RTTN, RUFY1, RUFY4, RUNX1T1, RUNX2, S100A13, S100A16, SACK1F, SAGE1, SALL1, SALL3, SAMD5, SAP130, SARDH, SATB2, SCAP, SCGB2A1, SCMH1, SCN3A, SCN4B, SCNN1A, SCUBE1, SDCBP2, SEC14L4, SEC24B, SEMA6C, SERINC4, SERPINA9, SERPINB11, SERPINB12, SERPINB5, SERPING1, SF1, SFN, SH2B1, SH2D2A, SH2D6, SH3PXD2A, SH3RF2, SHBG, SHCBP1, SHMT2, SHOX, SHPRH, SHROOM1, SIAH1, SIGLEC15, SIL1, SIRPA, SIX2, SKA2, SLC12A6, SLC13A3, SLC16A7, SLC17A4, SLC18A1, SLC1A2, SLC1A3, SLC1A5, SLC22A12, SLC22A14, SLC22A23, SLC22A24, SLC22A25, SLC22A6, SLC24A3, SLC25A26, SLC25A39, SLC25A43, SLC26A1, SLC26A11, SLC26A8, SLC27A2, SLC29A1, SLC2A12, SLC2A6, SLC30A10, SLC30A4, SLC30A7, SLC35G2, SLC35H1, SLC38A1, SLC38A11, SLC38A2, SLC39A7, SLC44A4, SLC45A1, SLC45A4, SLC4A1, SLC5A2, SLC5A4, SLC60A1, SLC68A1, SLC6A11, SLC6A16, SLC6A18, SLC6A19, SLC6A9, SLC75A1, SLC7A7, SLC9A1, SLC9C2, SLCO4A1, SLFNL1, SLIT3, SLITRK3, SMAD5, SMAD6, SMC4, SMIM24, SMO, SMYD5, SNAP25, SNRPN, SNTB2, SNX1, SNX11, SOHLH2, SORBS1, SOX30, SOX5, SP8, SPATA18, SPATC1L, SPATS1, SPDYE3, SPEM1, SPG21, SPI1, SPINK14, SPIRE2, SPMIP6, SPMIP8, SPMIP9, SPP1, SPRR2D, SPRR2E, SPRR2G, SPRR4, SPRY4, SPTBN4, SRC, SRY, SSBP3, SSBP4, SSMEM1, SSTR3, SSTR4, ST3GAL5, ST6GALNAC4, STAR, STARD9, STAU1, STEAP3, STK32A, STK33, STOX2, STRADA, STS, STUM, SUFU, SULF1, SULF2, SULT1C2, SULT6B1, SUPT3H, SUSD2, SYBU, SYCE1, SYDE1, SYN2, SYT1, SYTL2, SYTL4, SYTL5, SZRD1, SZT2, TAC4, TAF1C, TAF6, TAF7L, TAFA2, TAGLN2, TAGLN3, TAOK2, TAPBP, TARS1, TAS2R40, TBATA, TBC1D10C, TBC1D5, TBCK, TBL1X, TBL2, TBX20, TBXAS1, TCEAL1, TCF23, TCF7, TCP11L1, TCTN1, TDRP, TEAD4, TEDDM1, TERB1, TERB2, TEX15, TEX261, TEX35, TEX38, TFF1, TFPI, TGFA, TGIF1, TGS1, THAP7, THAP9, THOC2, THOC5, TIPARP, TIPE1, TKFC, TKTL1, TLE5, TLR10, TM2D1, TM2D2, TM4SF18, TM4SF5, TM6SF2, TMC5, TMC7, TMC8, TMCC2, TMCO4, TMED8, TMEM100, TMEM139, TMEM161A, TMEM176B, TMEM179, TMEM181, TMEM192, TMEM198, TMEM209, TMEM217, TMEM270, TMEM37, TMEM51, TMEM8B, TMLHE, TMPRSS15, TMPRSS3, TNFAIP1, TNFRSF21, TNFRSF25, TNIP3, TNMD, TOMM20L, TOMM40, TOP2B, TOPBP1, TP73, TPD52, TPD52L3, TPM1, TPRA1, TPST2, TPTE2, TPX2, TRABD2A, TRAF3IP2, TRAF5, TRAK2, TREX2, TRIM13, TRIM14, TRIM2, TRIM24, TRIM51, TRIM55, TRIM59, TRIM66, TRIM7, TRIM71, TRMT10A, TRMT10B, TRNP1, TRPS1, TRPV4, TRRAP, TSACC, TSC1, TSC2, TSC22D2, TSHR, TSPAN16, TSPAN4, TSPEAR, TSPO2, TTC16, TTI2, TXNDC17, TXNDC2, TYRP1, UBAC2, UBAP2L, UBD, UBE2D3, UBE2V1, UBE3B, UBE4A, UBE4B, UBLCP1, UBP1, UCP2, UGDH, UGT2B4, UHRF2, ULBP3, UNG, UPK3A, UPP2, URB2, USP38, USP4, USP5, USP51, USP9Y, VANGL1, VANGL2, VAV3, VCL, VHL, VPS13B, VPS13D, VPS4B, VSIG10L, VWCE, WARS1, WDCP, WDR31, WDR38, WDR48, WDR62, WFDC11, WIPI2, WNT2, WNT7B, WRAP53, WWP2, XAGE3, XPC, ZAR1L, ZBED8, ZBP1, ZBTB18, ZBTB20, ZC3HAV1L, ZC4H2, ZCWPW2, ZDHHC11, ZDHHC19, ZDHHC4, ZDHHC9, ZFAT, ZFP62, ZFP64, ZFYVE9, ZG16, ZGLP1, ZGPAT, ZIC2, ZKSCAN4, ZMAT5, ZMPSTE24, ZMYND8, ZNF112, ZNF132, ZNF133, ZNF185, ZNF189, ZNF200, ZNF213, ZNF280B, ZNF286A, ZNF292, ZNF3, ZNF311, ZNF317, ZNF334, ZNF346, ZNF384, ZNF385A, ZNF501, ZNF506, ZNF596, ZNF607, ZNF616, ZNF619, ZNF667, ZNF688, ZNF707, ZNF750, ZNF772, ZNF846, ZP2, ZSCAN2, ZSCAN31, ZYX, ZZZ3
Column: mmc2.xls-ST5-Unnamed_6
Caption: brain tissues, excluding the anterior cingulate cortex BA24 and the caudate basal ganglia (see **Table S1**)  Document S2. Tables S1–S5

Paper: PMC6041437
